Gene lists read by software from the paper's tables and supplementary files (Rummagene). Names were converted to human gene symbols, whatever the organism studied; row order is not kept.

Genes (32): ACTG1, AKT1, BAD, BCL2L1, BRAF, CASP9, CDK1, CRK, FGFR1, FOXO3, GRK2, HSP90AB1, ITGB3, KDR, LCK, MAP3K5, MITF, NFKBIE, NTRK2, PTK2, RASGRF1, RB1, RELA, RELB, RPS6KA5, RPS6KB1, SHC1, SMAD3, SNCA, STAT6, VASP, ZAP70
Column: DataSheet1.docx-10-Protein_Name

Genes (5): AKT1, BAD, BRAF, PTK2, RASGRF1
Column: DataSheet1.docx-11-Unnamed_0

Paper: PMC12433887
